Paper: PMC6211797
Source: Rummagene, which extracts columns of genes from supplementary tables. Genes are given as human symbols even where the study used another organism, and not in the table's order.

Column: v1.xml-Table_3-Gene_s
Genes (10): ABCD1 BTD CDC73 ENG FBN1 GCH1 HNF1A RET STK11 VHL
